Paper: PMC12834284
Gene lists read by software from the paper's tables and supplementary files (Rummagene). Names were converted to human gene symbols, whatever the organism studied; row order is not kept.

Column: po-10-e2500562.nxml-TABLE_3-Gene
Genes (11): ATM BRCA2 CDK4 FGFR1 FGFR2 FLT3 KIT PALB2 PDGFRA PIK3CA PTEN
